Paper: PMC10944815
Source: Rummagene, which extracts columns of genes from supplementary tables. Genes are given as human symbols even where the study used another organism, and not in the table's order.

Column: 10067_2024_6901_MOESM5_ESM.xlsx-Sheet1-Supplementary_Table_1_The_list_of_inflammation-associated_genes
Genes (200): GPR183 IRAK2 VIP EIF2AK2 ACVR2A GP1BA DCBLD2 NPFFR2 SPHK1 SCARF1 BEST1 NAMPT CD55 GNAI3 TLR3 TACR1 ATP2C1 CXCL8 LY6E MEP1A SLC4A4 TACR3 CD82 IL18 LDLR SLC7A2 OPRK1 ABCA1 P2RX7 TNFSF10 NFKBIA SLC31A2 INHBA ROS1 BTG2 APLNR P2RX4 NOD2 CD70 SLC28A2 RGS1 MSR1 BDKRB1 LTA NMI OSM OLR1 IL15RA EBI3 IFNGR2 MYC CXCR6 IL18R1 CSF1 MMP14 HPN PIK3R5 TNFAIP6 LPAR1 IL1B NDP GCH1 SLAMF1 LAMP3 IFNAR1 MXD1 ADRM1 KLF6 PDE4B RASGRP1 MARCO CCL20 CD48 OSMR FPR1 CCL5 TAPBP CCL22 RNF144B CXCL6 SEMA4D CCL17 CCL7 IRF1 PVR RGS16 ITGB8 IL12B CLEC5A SLC7A1 SERPINE1 C5AR1 CSF3 TNFRSF1B KCNJ2 ICAM1 PTPRE RTP4 SGMS2 CXCL11 RAF1 GNA15 AHR HAS2 ACVR1B CXCL10 FZD5 TNFSF9 HRH1 TNFRSF9 RELA ABI1 KCNA3 CCL2 CX3CL1 PSEN1 PTAFR CDKN1A IL18RAP CCR7 PTGER4 CD69 PLAUR CD40 CD14 ADM ITGB3 LIF SLC11A2 MET ADGRE1 CCRL2 GABBR1 SLC1A2 ICAM4 IRF7 NMUR1 TLR1 LCK AQP9 GPR132 LYN CXCL9 CHST2 HIF1A ICOSLG PTGIR EREG FFAR2 BST2 RIPK2 CYBB TNFSF15 ITGA5 CSF3R SCN1B IL1R1 P2RY2 MEFV IL6 STAB1 AXL IL7R LCP2 PROK2 ATP2B1 IL10 C3AR1 CALCRL IFITM1 SLC31A1 CMKLR1 TPBG ATP2A2 TIMP1 RHOG NLRP3 PDPN SRI HBEGF ADORA2B SELENOS IL15 PTGER2 GPC3 CCL24 EDN1 KCNMB2 IL1A PCDH7 TLR2 KIF1B SELE IL10RA SELL IL2RB F3 EMP3 NFKB1 IL4R

Column: 10067_2024_6901_MOESM7_ESM.xlsx-Sheet1-Supplementary_Table_3_The_detailed_information_of_DEGs_between_pSS_and_normal_samples_in_the_GSE51092_dataset
Genes (250): OAS2 SLC15A2 DPCD COCH NRCAM CABP5 MT1E RTP4 SERPINE2 PFN2 CHMP5 TTC21A IGF2BP3 PARP9 TYMS OAS1 SORBS3 FGF9 GBP4 HOMER2 EIF2AK2 GBP1 ALPL MT2A CPA3 IDO1 PHGDH AXIN2 STAT1 KLHL14 DCBLD1 ANKRD22 POLR2J2 MOB3B C5AR2 MT1A STARD8 KEL TIGIT ODAD4 MAGOH STAT2 SOCS1 AIRE MUC1 CD38 PARP12 FRMD3 GSTT1 TRIM69 MAFB CLIC3 CTDSPL TMEM97 INKA2 SCO2 FCER1A RASD1 F8A3 DHX58 HGD TGFB1I1 PRXL2A IMPA2 TREML1 NTNG2 IFIT3 TMPRSS9 NELL1 XAF1 PDK4 TCF7L2 FBXO6 CAMK2N1 CXCL10 CRAT CYP2S1 EDAR COLQ SPRYD3 NDUFAF6 H1-2 NANOS1 RALGPS2 C2 RPL3L CDCA7 SIRPB2 IL27 PDGFRB TNNC2 SLC22A23 NDC80 IFIH1 VWF VRK2 GBP6 MERTK PTGDS SPP1 FBLN2 CD248 KANK1 AK5 TIMM10 IFI27 CCNA2 HDC CLDN5 LGALS3BP PLSCR1 JUP SPATS2L PGAP1 HELZ2 CCL8 CEACAM1 ZCCHC2 GPD2 INKA1 APOBEC3H SLC16A10 SAMD14 KLRC3 HES4 IFIT1 ASF1B USP18 BATF2 THBD CD22 LRRN3 HBEGF DSC1 ARL3 IFI44 KISS1R ATG9B LAMP5 IFI6 RGPD1 ROPN1B TGM3 EXOG PTPRO SAP30 MATK REEP6 FEZ1 CTSL KIT ASPM PML CD8B APOBEC3A MMP28 IL15 CCNA1 SP100 VWCE MICAL2 ETV7 MX1 CAPN5 NUSAP1 ATF3 TTYH3 TNFAIP6 DERPC ZNG1E CCL2 PCGF5 PCSK1N FMNL2 MXI1 GBP5 THRA ATP5MK CLEC4C FANCL TNFRSF21 SLC6A9 FBXO9 TASL IRX3 RFLNB PLEKHG1 HESX1 EPSTI1 NFE2L3 NSG1 SDK2 RIGI FAXDC2 TDRD7 PCLAF CACNA1A LY6E GJC2 RSAD2 SERPING1 MTRF1 MYOM2 LY6G6F MPZL1 CXCL5 PNPT1 FCGBP OTOF MASTL AGRN TKTL1 ISG15 RGL1 HERC6 RFX2 ZNF684 ANXA4 NEXN CD274 MS4A4A CFAP58 COL6A2 SP140 TLE2 RSPH9 IFIT2 CCR1 IRF7 CXCR6 IFITM3 IFI44L RPS4Y1 OASL ELAPOR1 PARP14 TOP2A LAP3 RBPMS2 LENG8 PHC3 LAMP3 DKK3 IFNG ZNF333 IFI35 ST3GAL4 C1GALT1 CEP15 MOV10

Column: 10067_2024_6901_MOESM8_ESM.xlsx-Sheet1-Supplementary_Table_4_The_list_of_key_module_genes
Genes (412): NSF PLAC8 GPBAR1 ZNF684 FGF9 IFI44L HESX1 SNX20 CCL2 XAF1 MX1 PARP10 SERPING1 CYP2J2 CFAP47 MID2 SRD5A1 ATP6V1E2 SCARB2 CENPM ST3GAL5 DNAJB5 TRIM69 TAP1 COP1 VRK2 GBP3 PSTPIP2 KCNH3 ABCB1 TAF4 AGPAT3 RIPK3 GCH1 TRMO CEACAM1 CASP4 PRKD2 TRIP6 MYOF XRN1 PPP2R3B TCL1B TGM1 ZBED4 DCBLD1 FAM8A1 PABPC4 RFLNB INKA1 CAT BST2 LYSMD2 FFAR2 AGRN RNF135 INTS7 ASPHD2 APOL1 RPL10L ZCCHC2 HTRA1 ZNG1E ISG20 CDC123 RIPK2 FLVCR2 ZFYVE26 SPATS2L IL37 PPM1K PARP11 TLR7 MICB H4C8 OTOF FPR3 LILRB1 PSMB8 CMTR1 ZNF219 DLGAP5 IRF9 EXOG GTPBP2 TTYH2 IL15 IL15RA H4C4 LGALS9 TNFAIP6 NUB1 RSPH9 SQOR EPHB2 TRIM21 GBP1 SLC9A9 STAT2 RNF31 HLA-DRA ANKRD22 RAB24 MOV10 EIF2AK2 VPREB1 RBCK1 DRAP1 SLC3A2 CD274 TRANK1 GBP2 USF1 AURKB PRRG4 GLS C1QC MERTK RGL1 FEZ1 ADAP2 IFIH1 LILRA5 CD38 BATF2 TEAD4 CDC45 IL4I1 LRRC23 SRGAP2 RAB8A DUSP3 MASTL CCN2 PCK2 LAP3 IFIT1 UBE2C TDRD7 MT1E IFITM2 RBBP8 ACP2 CD40 IFI16 TRIM56 SHISA5 MS4A4A GCNT1 IFI27 CD160 PRKAG2 CAPN2 GBP4 SLC9D1 RNF103 LNPEP CASP5 IRS2 ADAR SESTD1 FCGR1A EMC9 PSME1 LGALS3BP GADD45B PIWIL4 NDRG2 EEF2 ETV7 IPO4 SLC27A3 HINT3 CTRL TRIM26 FBXO6 HS3ST3B1 TXNDC12 HERC6 CTSF CCNY ONECUT2 MUC1 NUDT5 STOML1 TBC1D14 TTK LGALS8 CDKN1C ISG15 IFIT3 OAS2 MPZL1 PSMB9 PDGFRB NUDT16L1 GORASP1 ELF1 CNOT6 IGF2BP3 PLSCR1 NUSAP1 TRIM5 IFIT2 PRKCE MAP7 PARP9 ABCA1 PKP4 FGD2 TNFSF13B KIT TOR1B NLRC5 POLB MS4A7 WARS1 CUL1 MELK SAT1 MAD2L1BP COXFA4L3 CEP55 HELZ2 SP140 GBP5 HLA-DRB4 SOCS1 TOP2A SHH MDK MLKL LGTN ZNF200 CBX7 KPTN TCF4 ANKFY1 TTC21A NAGK PIK3AP1 SMCO4 NCOA7 FMNL2 SNTB1 CLEC9A CACNA1A HES4 CDC14B KISS1R ORM1 RAB22A SLC49A3 DYNLT1 PTGDS CYBB TRAFD1 CYSLTR1 MAFB C2 CCNA1 IFITM3 EXOC3L1 MEF2C TK1 ADRA1D RPS6KA5 AUTS2 TENT5A ASCL2 GCNT2 STAT1 UNC93B1 NBN BARD1 LAMA3 RAD51AP1 SP100 LAMP3 FANCL CNDP2 ORM2 CEP15 PARP14 IMPA2 IRF7 RASGRP3 NPC2 DHRS9 CCNB2 H3C4 SLC22A17 PGAP1 CHMP5 NELL1 PNPT1 PSME2 GPR42 TMEM51 TBC1D8 IFI35 IFI6 NDC80 IFITM1 YIPF2 AIM2 OAT TYMS EIF4G3 VAMP5 C14orf132 LILRB4 ZNFX1 RUBCN CXCL10 TIMM10 BAK1 OASL SMIM14 LHFPL2 P2RY6 JUP EFHC2 UBE2L6 SCIMP NTNG2 KCNMB1 MT2A ZC3HAV1 DHX58 RAB36 RTP4 ATF3 THRA NT5C3A ERGIC3 CCL8 AIRE FGL2 IL1RN PHF11 MRPL44 DUSP5 TNK2 CPEB3 RHBDF2 COQ8A PTP4A1 RIGI SNAPC3 C1orf115 TKTL1 TNFSF10 MT1A TRIM38 THBD RSAD2 SCO2 TMEM62 CCR1 MX2 PARP12 EPB41L3 PHACTR2 CSRNP1 CASP1 NEXN AXL GALM BTN3A3 SLC22A23 EPSTI1 CTSL OIP5 MSR1 EVA1C STARD8 LY6E GAST CACFD1 C1QA REC8 UBE2S CLDN23 MTHFD1L ASPM DYM OAS1 BTN3A1 FRMD3 KYNU PTPRO MR1 IFI44 ING2 SIRT7 BLVRA MOXD1 USP18 IL27 PML PDE9A CDCA5 SP110 GBP6 PPP6C NOP9 CCNA2 PFN2 ACOT9 BUB1 TMEM123
